Paper: PMC11790023
Source: Rummagene, which extracts columns of genes from supplementary tables. Genes are given as human symbols even where the study used another organism, and not in the table's order.

Column: jciinsight-10-183690-s202.pdf-4-Gene_Symbol
Genes (7): ACAN, COL2A1, GAPDH, IL1B, IL6, SOX9, TNF

Column: jciinsight-10-183690-s203.xlsx-Fig_1C-Inflammatory
Genes (24): BMP1, CCL14, CCL17, CCL19, CCL2, CCL21, CCL26, CCL5, CD40LG, CXCL1, CXCL10, CXCL12, CXCL13, CXCL3, CXCL9, IFNE, IL34, LTB, NGF, PGF, SERPINF2, TGFB1, XCL1, XCL2

Column: jciinsight-10-183690-s203.xlsx-Fig_1C-Fibrotic
Genes (14): ANGPTL1, BMP2, BMP5, BMP8B, CD70, DKK3, FGF12, FGF13, FGF16, FGF2, MSTN, PDGFC, PDGFD, VEGFA

Column: jciinsight-10-183690-s203.xlsx-Suppl_Fig_1C-Unnamed_0
Genes (38): ANGPTL1, BMP1, BMP2, BMP5, BMP8B, CCL14, CCL17, CCL19, CCL2, CCL21, CCL26, CCL5, CD40LG, CD70, CXCL1, CXCL10, CXCL12, CXCL13, CXCL3, CXCL9, DKK3, FGF12, FGF13, FGF16, FGF2, IFNE, IL34, LTB, MSTN, NGF, PDGFC, PDGFD, PGF, SERPINF2, TGFB1, VEGFA, XCL1, XCL2
